Paper: PMC8722165
Gene lists read by software from the paper's tables and supplementary files (Rummagene). Names were converted to human gene symbols, whatever the organism studied; row order is not kept.

Column: 12885_2021_9064_MOESM1_ESM.xlsx-Table_S2-Table_S2_List_of_Reactome_glycolytic_and_cholesterogenic_gene_sets
Caption: the batch effect between samples before and after correction. As shown in Supplementary Fig. **S1**  Additional file 1: Table S1. Clinical characteristics of TCGA, GSE13507, and IMvigor210 datasets included in this study. Table S2. List of Reactome glycolysis and cholesterol-biosynthesis gene sets. Table S3. List of co-expressed glycolysis and cholesterol biosynthesis genes identified by consensus clustering. Table S4. Multivariate Cox regression determining the association between metabolic subtypes and overall survival. Table S5. Frequency of SNV and indels mutation of the 20 co-expressed glycolytic and cholesterogenic genes in the TCGA dataset. Table S6. Frequency of CNV alterations of the 20 co-expressed glycolytic and cholesterogenic genes in the TCGA dataset. Table S7. Frequency of genetic alterations of the 30 most frequently altered genes across the 4 metabolic subtypes of bladder cancer in the TCGA dataset. Table S8. Correlations between expression of glycolytic and cholesterogenic genes and the 30 most frequently altered genes in TCGA dataset
Genes (72): NUP35, PFKFB3, NUP43, NUP54, GCKR, NUP214, NUP133, TPI1, ENO1, NUP210, NUP98, PGP, PFKFB2, GAPDH, PFKM, PRKACA, NUP153, PRKACG, ALDOA, PPP2CB, NUP85, PKM, GPI, PFKL, AAAS, ENO2, HK1, SEC13, PGK2, HK2, RAE1, ALDOB, NUP37, NUP50, BPGM, NUP93, PPP2R1A, POM121C, PPP2R5D, GNPDA1, PGM2L1, GNPDA2, PGAM2, PPP2CA, NUP188, SEH1L, PFKP, RANBP2, NUP155, PPP2R1B, GAPDHS, NUP62, PFKFB1, NUP58, PGK1, NUP160, NDC1, NUP205, PKLR, PFKFB4, ADPGK, ENO3, NUP88, PRKACB, GCK, PGAM1, ALDOC, HK3, NUP42, TPR, NUP107, POM121

Column: 12885_2021_9064_MOESM1_ESM.xlsx-Table_S2-Unnamed_1
Genes (25): MVK, PLPP6, HSD17B7, TM7SF2, GGPS1, EBP, DHCR24, ACAT2, SC5D, DHCR7, SQLE, LSS, PMVK, FDPS, FDFT1, NSDHL, MSMO1, MVD, HMGCS1, CYP51A1, ARV1, IDI1, LBR, HMGCR, IDI2

Column: 12885_2021_9064_MOESM1_ESM.xlsx-Table_S3-Table_S3_List_of_co-expressed_glycolytic_and_cholesterogenic_genes_identifed_by_consensus_clustering
Genes (20): ACAT2, ENO2, PGK1, ENO1, GAPDH, CYP51A1, HMGCS1, DHCR24, ALDOC, GPI, IDI1, HMGCR, DHCR7, HK2, PFKFB4, ALDOA, PFKFB3, SQLE, PFKP, TPI1

Column: 12885_2021_9064_MOESM1_ESM.xlsx-Table_S8-Table_S8_Correlations_between_expression_of_glycolytic_and_cholesterogenic_genes_and_the_30_most_frequently_altered_genes_in_TCGA_dataset
Genes (30): RYR2, ARID1A, TTN, CUBN, MACF1, MUC16, KMT2D, SYNE1, FLG, SYNE2, XIRP2, RYR3, MUC17, TP53, EP300, OBSCN, KDM6A, HMCN1, KMT2C, ZFHX4, STAG2, DNAH5, FAT4, RB1, CSMD3, TBC1D12, NEB, DST, PIK3CA, LRP1B
